Source: Rummagene, which extracts columns of genes from supplementary tables. Genes are given as human symbols even where the study used another organism, and not in the table's order.

Genes (10): TFR2 EPOR SH2B3 HIF1A HIF3A CDAN1 EGLN2 KDM6A EPAS1 TF
Column: Table_1.DOCX-0-Gene
Caption: 10× across samples, probably due to the high guanine–cytosine (GC) content of these regions (**Supplementary Table 1**)  Click here for additional data file

Paper: PMC8327209
